Paper: PMC11130317 (part 2 of 3)
Gene lists read by software from the paper's tables and supplementary files (Rummagene). Names were converted to human gene symbols, whatever the organism studied; row order is not kept.

Column: 42003_2024_6333_MOESM3_ESM.xlsx-Supplementary_Data_41-Supplementary_Data_41_Genes_overlapping_T2Dbmiadj_and_GERD_at_Pgene_0_05_with_MHC_region_excluded
Genes (801): LRMDA, MAML2, GATAD2A, INTS2, CYB561D2, PIK3R2, RALY, YBEY, SNRPC, HIVEP3, MRPL54, KDELR2, CSMD1, ACTR10, LRRC24, ABI3BP, PDHB, LPAR5, FPGT, ATP2A3, ZNF865, TMEM176A, MAP1LC3A, ABCC5, EVA1B, MESP2, ZNF382, MAF, POMC, POTEI, ZNF280D, OR10Q1, ARFGEF1, PRSS3, PXK, NUMB, TMEM132B, FAM184A, PHGR1, ATP5MF, C2orf68, RDH14, NFATC1, C1GALT1, SUGP1, NMT1, TNRC6B, TOM1L2, CLEC4C, SIRT4, UBAP1, DAG1, CCDC34, MALSU1, RRP36, CDHR4, TFAP2B, MED27, DUSP7, TMEM106B, FBRSL1, FAM222A, ITCH, TMCC1, VAMP8, GIP, RPS6KA1, HOXB6, FLII, ATPAF2, GLP2R, EFS, TCF4, IRF1, ZSCAN25, SLC4A1AP, ZCCHC8, ZNF566, MXD1, RILPL2, ATP5MC1, ASCL3, LAMB1, BRAP, SLC9B2, IQCJ, CIMAP1C, CCDC63, DNPH1, ANO10, MARCHF7, NPC1, PELO, WT1, CDK2AP1, MED24, SNX17, H3-3B, SPATA20, CTNNA2, BCL2L13, ZNF790, RARRES1, LAMB2, MFRP, PDCD6, PARP8, DNAJC30, FBLN7, CALCR, JPT1, SLC12A2, DMPK, SLC39A12, SLC38A11, PRPF40B, LMF1, RANGAP1, PLEKHJ1, CPED1, HOXC6, OSGIN1, SNRK, STK39, ARID2, PCLO, SCAF11, IGF2BP3, BCL11A, ELFN1, GIPR, MIA2, HIF1AN, IHO1, GGPS1, MST1, DNAJC27, RABAC1, UNC119B, RAB11FIP3, TMEM253, ARMH4, PRKAR2A, ZNF581, FOXA3, RNF123, CEP72, AFG2B, ROBO2, PTH1R, RAB3IL1, HIVEP2, DHX57, GAS2L1, HSPB7, ACTG1, SMAD3, TOM1, ARIH2, POLR3K, MFSD1, FGF6, DAPK2, LMO3, TNIK, FMNL3, PSMA3, DCAF7, USP49, MNMIP1, TACO1, ZNF789, TAX1BP1, TRAIP, KPNA2, WNT9B, MYBL1, SLC9B1, RHBDF1, GMDS, TGFB2, ZNF641, PDCD4, COX14, OGN, ESR1, CISD2, TMEM107, THSD4, TSC22D2, EXD2, EFR3B, NRBP1, RAPGEFL1, SUMO2, ZGPAT, RBMS1, CELF2, SDCCAG8, VPS33B, CYP3A5, SPDEF, IL6R, YKT6, MXD3, MGA, FST, CPNE1, CSPP1, GATM, ARHGEF26, C5orf52, SPATA31H1, SHOC2, TGFB1, INSYN1, THBS3, CD83, TEAD3, USP39, VPS13C, SLC71A2, RSPH6A, LTK, ZBED8L, ZDHHC11, CUX2, CHD4, PEPD, GNAS, TUBGCP6, ADGRB2, FCHO2, ICA1L, MBD5, POM121, NECTIN2, MCMDC2, CRYBG2, MAD1L1, TMEM163, GMIP, FRAT1, GNAI2, CLIP1, RPP14, DEFB123, PPP3CA, TSHZ2, LEPR, MED13, ATP5MG, DAGLB, HIPK1, CENPE, DCST2, TCERG1L, DPF2, C3orf18, MAPKBP1, BYSL, ATG16L2, MYPOP, FBXO46, CEP170B, TRMT1, ACVR2A, UNK, CDK8, UBE4A, TM4SF4, SMIM15, CAMKV, TMEM176B, TCEA2, DLG2, TSSK6, TSHZ3, ZBTB46, GPD2, TMEM9B, CCL22, ADAM30, TSPOAP1, RUNX3, FAF1, RIOK3, TCTA, CHRNA4, NHSL3, PPP1R16A, POC1A, CAND1, ARFRP1, TMBIM6, NAA38, ZBTB7B, LGR4, C2CD4A, GFM1, LUC7L, TIGIT, RAB30, CCDC97, IGF2BP1, SP9, KDM2B, FNDC4, FAM117B, NGEF, FOXP1, MTMR2, DYNLRB1, RCN1, GPN1, MCRS1, UBAP2, ANKS1A, ARHGDIG, TM6SF2, CDC14B, RNF6, RHOA, HCAR1, PAFAH1B2, BACE2, NFIX, YJEFN3, CTNNA3, ATOH8, UBE2R2, BAZ2B, ABCB5, PDGFC, IGF1, ZDHHC11B, POLR3B, SETBP1, SEMA3F, FAM209A, JAZF1, SCAPER, C1QTNF9B, TRIM46, COPG2, AXIN1, WASHC3, TNNI3K, LYL1, AP1G1, R3HDM4, TXNDC5, COBLL1, GMEB1, MYO1C, CTIF, TTC8, IGF1R, COXFA4L3, ISL1, DALRD3, EHBP1L1, NCOA6, THBS1, SNX10, DCST1, MGST1, TNPO1, LTBP3, CRK, CKMT1A, CLEC3B, HTR3D, PCBP3, CYP4F2, SNRNP25, ETV4, TOMM6, MAU2, SLC25A31, GID4, KCNH3, ADGRG6, UBE2E1, P4HTM, BTG3, ETS1, ATXN2, GBF1, QRICH1, SREBF1, FPGT-TNNI3K, ST6GALNAC5, SLC4A10, MAST4, CAMTA1, KRTCAP2, RPL3L, LY75-CD302, GGCX, NOP2, DCAF12, SLIT2, CPNE8, RBM5, SERPINI1, SGK3, ZC3H11D, STAU2, MORN2, OR5B3, PGC, ZNF784, ZNF513, FOXI1, UNC79, DMWD, MDM4, MST1R, ZSWIM6, CHEK2, ZFP91, OSBPL8, CRTC3, CPS1, SLC22A3, KCNJ12, TGFBRAP1, SNX32, BCL9, EIF2S2, SLMAP, AKAP9, HMGA1, EIF3M, CCDC181, FXYD2, EML5, PPP1R1B, HAUS8, SLC6A15, CERKL, KRTAP12-3, CCDC90B, PLIN2, WNT8A, KRTCAP3, LRRD1, MYO15A, MBNL1, SOX7, MYL3, MAPKAPK5, SLC9A3, GMPPB, TRPV4, JMJD7-PLA2G4B, PCDHA8, RBM12, ABCF3, DCAF15, B3GLCT, HCAR2, LAMC1, SNORC, TCF12, PLEKHA1, BUD23, NDUFA13, NOTCH2, RPH3A, RC3H2, LIN28A, ANKHD1-EIF4EBP3, MOB2, UBE2D3, PACSIN1, SCN2A, CFAP221, TMEM168, DNAJC5G, DIRAS1, CEP57, HECTD4, BBIP1, MANBA, MAP3K11, ASCC2, NUTM2F, LACTB2, TOMM40, ALKBH5, OMG, SEC31B, PPP1R42, BDH2, APEX1, DCAF5, PBX4, JADE2, FAM186B, COPS5, BEND7, DLK1, FBXW7, CYB561A3, KRTAP12-2, MPHOSPH9, TRIM54, NGFR, PANX2, ADRA2A, SBNO1, AUTS2, RBL2, SFTPB, TSLIG2, HSD17B12, KIF6, ABHD6, TP53INP2, GHRH, MAML3, RECQL4, OGFOD2, TMEM266, TCIM, ORC4, KRTAP5-3, HOXC5, NCOA3, CACNG4, DNAH10, CDKN1A, CDKAL1, C1QTNF5, ZNF239, MLF2, IFT172, GTF3C2, IGSF6, SPG7, TMEM217, TNFRSF6B, FIP1L1, TRAFD1, CAMKK2, DAB1, C8orf82, TAGLN, FRMD8, LPXN, ROMO1, RBPMS, CD3D, TRIM50, ATP5MF-PTCD1, RTEL1, SIDT2, RCN2, EFEMP2, HACD4, PHETA1, SLC2A4RG, CCDC92, HCN4, SLC4A9, GCKR, RNF26, CAPS, C22orf42, SIX5, SLC16A5, TMEM87B, SFT2D3, CWF19L2, PTCD1, EIF2B4, TBC1D22B, KMT2A, COL27A1, DPEP1, CDH12, HAL, DNAI1, MTRFR, COL17A1, RPL27A, PIGU, PLA2G4B, RCBTB1, QPCTL, TTLL6, ADSS1, ATP4A, KDM4A, KDM6B, RAB38, SCAND1, RSF1, DEFB119, SGIP1, LY75, MCM9, SH2B3, PHLPP2, CACNA1G, SLC60A2, RGS19, ICAM3, NNT, MLF1, FGF10, UBA7, ILRUN, PTPN11, SCUBE1, CDH13, ATXN7L1, SEC22A, ZNF664, UBN1, SCYL1, MPV17, HORMAD2, ANKHD1, GPT, PLEKHA7, FAM178B, CCDC12, FOS, TSEN34, CYB5D1, RCCD1, ZNF101, PPIL2, UQCR10, GCK, RBM6, ZZEF1, ZNF512, SOX30, CTSZ, CWH43, RNF34, CYP51A1, SYTL2, PLOD1, PCNX3, DRC3, CPA6, CYP2W1, EMID1, KCNN3, GPR149, HYAL1, NFS1, CDC42EP2, OR2Z1, ELOVL3, CORO6, PRRG4, NICN1, H1-7, ARL6IP4, PKHD1, LIME1, MAT2A, DCAF8, LLGL1, TMEM115, SIDT1, JMJD7, ZNF20, MACIR, ZMIZ2, SDHA, ACAD10, COLEC10, OR5B17, FZD2, NDUFB8, HAAO, AMIGO3, FTCD, IP6K1, PCDH17, DHDDS, HAPLN4, PSTPIP1, BMAL1, SNF8, RORA, KHDRBS1, EMC1, LMAN2, GLIS3, ACSF3, CPSF4, IARS1, SLC25A20, APOC1, KIFC2, WSCD2, TIMM44, CENPO, AP2M1, CABP1, BICRAL, KCNK17, ADCY5, SLC35D4, HOXB3, ZNF169, KCNK16, RASL10A, SLC30A3, UBE2Z, CHD3, WNT8B, FOSL1, PCNT, BLTP3A, CXADR, VAMP2, TUBB6, RAB44, IRF2BP1, INVS, PITPNM2, VAMP5, DRG2, ESRRA, HOXB5, SNRNP27, EXOC4, MCM3AP, CERS5, IFFO1, MPG, HEMK1, MEST, MICALL2, TPPP, SH3PXD2B, SPAG4, B3GALNT2, NAA25, TSPEAR, C17orf58, LSS, ABCB9, ZNF580, PPM1G, RMC1, OR5B2, SYMPK, AKTIP, PSMA2, ALDH2, MTX3, SRA1, VCPIP1, WDR33, AUH, NCOA1, GJC1, ADCY3, BPTF, SEMA3G, HCN1, CENPW, NPLOC4, WHRN, DGKD, PINX1, HOXC4, FOXH1, LRRC14, NF1, ING4, TMEM150A, ELAVL1, EXOSC7, PLEKHF1, C20orf173, ITGB6, SPATC1, ZNF850, ARID4A, LXN, CLU, CCDC73, TMEM116, TSKU, FIBP, CRIP3, TOX, KMT5A, CIMIP7, NT5C

Column: 42003_2024_6333_MOESM3_ESM.xlsx-Supplementary_Data_42-Supplementary_Data_42_Genes_overlapping_T2Dbmiadj_and_IBS_at_Pgene_0_05
Genes (413): PSEN1, VAMP5, UBL7, CD68, SLC12A8, CCN6, GLP2R, GSX2, FAM229B, PSORS1C1, CTIF, MAP3K5, IRF2BPL, C6orf47, NGB, STAB1, CWC27, CYP51A1, ARMC2, CHMP4B, MYCBP, PCLO, ACSM1, SEMA7A, AP5B1, MUCL3, AKAP9, ZHX3, ABCB9, ERI1, CYP1A1, PHLPP2, CCDC73, ACRBP, LY75-CD302, RILPL2, LY6G6C, C1orf115, SMAD3, DCST2, UBAP2L, PRRC2C, USP39, BLVRA, GOLT1B, CPNE8, NIPSNAP1, BEND6, MTMR3, L3MBTL2, EDC3, MCCD1, ACTG1, POLR3K, NOL4, HLA-DQB1, TNNI3K, HSD17B6, PRSS3, ARPIN-AP3S2, NAA11, RGS19, EIF3L, PDE12, LAMA4, STRBP, HIVEP2, ZBTB38, KAT5, SLC38A9, MSH5, RNASEH2C, LRWD1, MAPK12, IL17REL, RABGAP1, DDC, ANO1, RPS6KA1, NPEPPS, CFL1, MTARC2, JARID2, FPGT-TNNI3K, AQP10, UBAP2, ZBTB6, EFEMP2, LY6G5C, OPA3, CWF19L2, HLA-DQA1, EFCAB13, MAFF, ATP6V1G2, KPNA4, NDE1, ARL6IP6, CEP170B, EHBP1, LST1, GRB7, KRT2, CDK2AP1, DMPK, MACIR, FAM110D, FUT5, ITGB3, C12orf60, ATXN1L, KIF14, VASH1, SLIT2, TRPS1, PRRC2A, UGT3A2, C1orf105, HENMT1, MND1, ZBED8L, HERC5, NACA, TSKU, PTPRS, ABCB5, KIF1B, HMCN1, ZNF256, ADNP, DALRD3, GCAT, ANKRD54, FAM117B, BAG6, TCIM, MDM2, ART4, ARFGEF1, KMT5A, TMCO6, PSORS1C2, HAUS3, GATA4, URGCP, MFHAS1, RC3H2, BIRC3, LPAR5, MUL1, TSPO, ARPIN, ATOH8, OR4C12, EHD1, HLA-DRA, B3GLCT, CATIP, NAA38, DEFB136, CHCHD7, VARS1, PLEKHA7, GGT1, PER1, TMEM91, EML6, FHIT, NOTCH4, LY75, QPCTL, CIMIP7, TMEM45A, TFDP1, C22orf23, MPDU1, HBM, PPT2, TOMM6, POU5F2, HTR1B, ATP1B2, DMWD, DDX39B, C10orf120, CHADL, ENOX1, THOC5, RTN4, SLC30A8, SERTAD4, NRBP2, URGCP-MRPS24, CDH13, OGFOD2, GSTA1, AKNA, OASL, GGPS1, SKIC2, TANK, FBXO46, SCRIB, ARL6IP4, DLK1, FBXL2, PPP1R18, NOB1, FBRSL1, UNC5C, PRRG4, EEIG2, INCA1, SIX5, SECISBP2L, COA1, PXK, DDAH2, PRC1, SNX19, FKBPL, GPSM3, ZBTB26, UQCR10, AGFG2, FOSL1, MUC21, HLA-DRB1, CDSN, TP53, DCTN5, STRN, SENP6, GPR4, PPP1R12A, LPXN, ZMYND10, RALY, SUPT3H, GSTZ1, SYNE2, PPP1R1B, B9D2, CLK3, PDHB, WHR1, ZSCAN25, ZNF655, DCUN1D2, OR8B8, IFITM3, TCF3, AIF1, PLK1, ARID3B, BLK, MPHOSPH9, SYMPK, KPNB1, MEIOSIN, ETS2, LRRD1, MTRFR, TMEM168, EP300, MICB, HLA-B, HCAR1, MUC22, LY6G5B, SH3PXD2B, MICALL1, WRAP53, EIF3M, ATF6B, HLA-DRB5, ABCA1, AGPAT1, ZFP91, ADAM30, SCUBE1, RANGAP1, KRTAP5-5, CISH, ZFTRAF1, ISL1, MSRA, TLR4, STK17A, XKR6, PPP1R3B, GTF3C2, PTCD1, RNF181, CCER2, RECQL, DEFB119, PDIA2, SBNO1, NQO1, CSNK2B, MAT2A, TAX1BP1, RBMS1, TMEM150A, PCCB, FAM186B, GJA9, POMC, NOTCH2, GPANK1, ZFP36L1, NOS1, EFNB3, LIN28A, PUF60, KDM6B, CPSF4, LSMEM2, BMP2, ATP5MF-PTCD1, PLA2G6, VARS2, GNPTAB, GSTA2, FXYD2, TPD52, AP2M1, ING4, TGFBR3, MARVELD3, BYSL, MYO6, HLA-C, HORMAD2, ZNF821, NF2, HLA-DOB, CHD4, PLEKHG3, MED20, OSGIN2, HIBADH, AP3S2, EIF2S2, JAKMIP3, TOP1, DHDDS, POLN, CTNNA3, TNXB, TUBE1, RFPL2, HBQ1, HEY2, BMPR2, NCOR2, DDR1, MYH11, CFB, PLCG1, TMEM82, RCVRN, SPTB, C2, RELN, SLC12A2, TMED6, GTF2H4, HEXIM1, DOK2, RBMS2, PLEKHA3, SLC44A4, PITPNM2, IST1, EIF4A1, MRGPRF, HCAR2, KHDRBS3, SLC4A9, TTLL12, EIF2B4, IFRD2, C1GALT1, NOP2, USP49, ACSM3, DXO, SFTA2, RSPH6A, CLIP1, ENO3, GDF6, PRRT1, TTN, NUP214, TMEM106B, SAYSD1, BDNF, FIBP, POMT2, SFTPB, GGCX, DAB1, BRD3, OGA, OVOL1, TBKBP1, CNOT4, UBE2R2, RCN2, ASCC2

Column: 42003_2024_6333_MOESM3_ESM.xlsx-Supplementary_Data_43-Supplementary_Data_43_Genes_overlapping_T2Dbmiadj_and_IBS_at_Pgene_0_05_with_MHC_region_excluded
Genes (363): C1GALT1, ZFP91, STRBP, CLIP1, NOB1, RC3H2, PCLO, AQP10, THOC5, MARVELD3, NOL4, CTNNA3, POLR3K, EIF3L, ABCA1, SECISBP2L, PXK, CNOT4, ANKRD54, DAB1, UBAP2, ING4, ARPIN-AP3S2, BLK, NQO1, DLK1, TPD52, INCA1, TOMM6, IRF2BPL, BDNF, CWC27, OGFOD2, CCER2, CTIF, ZNF821, MAPK12, FAM110D, SENP6, KIF1B, PITPNM2, RCN2, FOSL1, DALRD3, GGPS1, TMEM91, SMAD3, EML6, EIF4A1, MYO6, ZHX3, ARFGEF1, FAM229B, EFCAB13, PLCG1, UBL7, MAFF, FHIT, HEY2, CHADL, RTN4, TMCO6, WRAP53, FAM117B, TOP1, HORMAD2, SPTB, ANO1, PTCD1, EP300, UBAP2L, SLC30A8, URGCP-MRPS24, NF2, ATP5MF-PTCD1, EIF2S2, HENMT1, ZSCAN25, C22orf23, FIBP, BEND6, RILPL2, TLR4, PLEKHA7, LAMA4, AP2M1, SERTAD4, NCOR2, TANK, GTF3C2, DOK2, RECQL, SH3PXD2B, TMEM106B, CFL1, SLC12A8, GSTA1, CHCHD7, PER1, CYP51A1, ARMC2, TP53, CD68, MAP3K5, ERI1, SCRIB, PDHB, IFITM3, POU5F2, C1orf115, EHD1, SNX19, PPP1R12A, BIRC3, DCTN5, OSGIN2, ATOH8, SUPT3H, SFTPB, ARL6IP6, ABCB9, HIBADH, HCAR1, BLVRA, HBQ1, CPNE8, MPHOSPH9, COA1, CLK3, CPSF4, TRPS1, AP3S2, LY75, USP39, NRBP2, TFDP1, PRSS3, POMT2, HERC5, FUT5, GATA4, KDM6B, FBRSL1, TMED6, ENO3, GDF6, SYNE2, B3GLCT, RNASEH2C, RANGAP1, TBKBP1, ZBTB6, HBM, MICALL1, CCDC73, CEP170B, ACSM1, NUP214, TSKU, MUL1, DHDDS, SBNO1, MTMR3, ASCC2, RSPH6A, PLK1, PTPRS, CHD4, C10orf120, EFEMP2, AGFG2, EHBP1, UBE2R2, LRRD1, KIF14, GJA9, RELN, RBMS1, EFNB3, USP49, PUF60, MTRFR, ATXN1L, MYH11, CCN6, PRRC2C, AKAP9, PLA2G6, TMEM82, FBXL2, BMPR2, MTARC2, KHDRBS3, TUBE1, CATIP, GSX2, HCAR2, EIF3M, ZBTB38, XKR6, UNC5C, GGT1, EDC3, MEIOSIN, HTR1B, DMWD, IFRD2, ADNP, PLEKHA3, MACIR, CYP1A1, PSEN1, KPNA4, RGS19, ART4, PRC1, CIMIP7, OVOL1, SEMA7A, GOLT1B, ARID3B, URGCP, MFHAS1, MYCBP, NAA11, STK17A, FXYD2, DCUN1D2, DDC, SIX5, RFPL2, LIN28A, MRGPRF, KMT5A, ZNF655, GSTZ1, KRTAP5-5, PLEKHG3, GLP2R, GSTA2, IL17REL, MSRA, GRB7, TCF3, TAX1BP1, DMPK, NOP2, B9D2, OR4C12, ARPIN, CWF19L2, EIF2B4, VAMP5, ITGB3, TTLL12, POMC, TMEM45A, RBMS2, PDE12, PPP1R1B, PPP1R3B, TGFBR3, STAB1, NPEPPS, STRN, FPGT-TNNI3K, ZMYND10, NOTCH2, RCVRN, GGCX, ENOX1, TMEM168, ATP1B2, IST1, FBXO46, MED20, BYSL, RALY, ACSM3, ZBTB26, NDE1, KRT2, NACA, ABCB5, PDIA2, LPXN, FAM186B, GNPTAB, TTN, HIVEP2, CHMP4B, RABGAP1, AP5B1, EEIG2, ZFP36L1, ETS2, KAT5, NAA38, OR8B8, TSPO, RPS6KA1, ZBED8L, ZFTRAF1, JAKMIP3, POLN, ADAM30, NGB, MAT2A, PCCB, ACRBP, ACTG1, SLC38A9, SLC12A2, MPDU1, SLC4A9, PRRG4, TCIM, HEXIM1, UQCR10, HSD17B6, HAUS3, ARL6IP4, OASL, KPNB1, L3MBTL2, LY75-CD302, NOS1, MDM2, QPCTL, ISL1, AKNA, CISH, C12orf60, CDK2AP1, SCUBE1, SAYSD1, ZNF256, LPAR5, JARID2, MND1, DEFB119, UGT3A2, DEFB136, C1orf105, OPA3, VASH1, TMEM150A, SYMPK, GPR4, OGA, NIPSNAP1, LRWD1, GCAT, LSMEM2, HMCN1, BRD3, SLIT2, TNNI3K, PHLPP2, RNF181, DCST2, BMP2, CDH13

Column: 42003_2024_6333_MOESM3_ESM.xlsx-Supplementary_Data_44-Supplementary_Data_44_Genes_overlapping_T2Dbmiadj_and_gastritis-duodenitis_at_Pgene_0_05
Genes (425): INTS2, GOLGA1, H2BC4, ZNRF3, PEAR1, SNX33, FOXN3, R3HDM4, UPB1, PRRT1, ZSWIM3, SAA1, ARHGAP26, SOCS6, TIMP4, HCN4, HLA-DRB1, LST1, DDX39B, SNRPD3, DCST1, FBRS, CAMP, MOXD1, CRIP3, APIP, MAN1A1, THG1L, NPC1L1, TMEM52B, CD3G, SUGP1, POMT2, HOXC6, ADNP, EIF2B4, AKAP9, CEBPB, MAP3K3, CLTC, IDUA, TMEM106B, LPA, MST1R, MALSU1, CDH12, DHX16, MTMR2, FBXO46, UBE2D3, CTIF, BMAL1, ZDHHC11, DCAF7, IRAG1, ZNF20, DMPK, PXK, TCF19, PINX1, SMTNL2, ALDH2, VPS11, BAZ2B, CIAO1, OR1F1, FAM227B, CNOT6, ABHD16B, DCK, TM6SF2, ZNF236, CAMKK2, RSPH6A, CARMIL3, HSPA1A, SDK1, SPTBN5, MLF1, OR4C3, ACAD10, TSLIG2, NOP58, EMB, KIFC2, CLEC3B, MARCHF7, RNF5, LMO3, NRBP1, ELP6, COPS5, EGFL8, TRPS1, NIPSNAP3A, ROMO1, PHLPP2, CIMIP7, HECW1, ABCC5, TMEM253, PRRC2A, QPCTL, CISD2, BPNT1, FOXA3, NEUROG1, SUMF1, POMC, H2AC6, SORBS1, MAPK6, SLC60A2, HLA-DRB5, NAV3, TCF12, MACIR, S100A11, MSI2, TSSC4, DTWD1, MCCD1, TRIM50, ZNF280D, SEMA3F, CDC25A, RUFY4, CDKN2C, CNPY2, CERS5, SUMO1, KLC4, MAPKAP1, SGIP1, ZNF517, TAP2, ZNF799, GPSM1, CD63, UBE2O, MYBL1, EXOSC7, EMSY, NBEAL2, POLR3K, AGER, FTO, LPAR2, MN1, DMXL2, CTNNA3, NDUFB8, SFMBT1, OR52A1, MAML3, ATP6V1G2, BMPR1B, MRPL2, MBNL1, GBA2, EEIG2, VWA7, RBM6, MARK4, MIX23, GPRC6A, ACVR2A, LY6G5B, DRC3, UROD, TAGLN, ANTKMT, WSCD2, NME6, RHBDF1, HMGA2, DUSP13B, SLC4A10, ZDHHC3, CRB3, GPD2, UBXN4, SLC16A8, EML2, IL2RA, MOB1B, HOXC4, SCAP, MAU2, RNF34, TUBB6, SLC39A10, CA1, TCF4, SOX7, ARID5B, ANO1, CDKN2B, NNT, NF2, WNT8B, HSD17B6, BACE2, PRDM14, SGK3, CACNA1C, PSMB9, SLC6A7, WEE1, ZNF521, SLC22A3, BCL11A, WASF2, SETD2, LINGO1, CUL7, WDR12, MICB, TXNDC15, TSPAN3, IARS2, NGB, SLC44A4, ADSS1, RRP36, SLC9B2, FKBP6, UBL7, ARTN, GOT1, GPSM3, SRP54, NOTCH4, SLC3A1, HOXA5, GATA4, ERO1B, TMED8, MIA2, LSM11, HEY2, RUFY3, GALR3, FBP2, FGFR1OP2, GIP, AGPAT1, NECTIN2, RNF144B, PEX6, GATAD2A, FBRSL1, GREB1L, MCC, CSPP1, HLA-DQB1, PRKAB2, HPS5, SRSF7, SPINK8, ASAH2B, APOE, MNMIP1, PPP1R18, SLC37A2, SIM1, ARMH3, GIPR, PTGES3, LAMB1, SYT10, RBMS1, GNAS, PXN, ATPAF2, ABHD6, PPT2, DMWD, CCHCR1, OSR2, HEATR4, TNXB, CXADR, ASCL2, MEIOSIN, PLOD1, ADGRL2, MON1A, NAPA, RALA, AMIGO3, MRPL12, ZCCHC24, SFPQ, HOXD1, CTSA, TTLL7, ZNF589, PHLDA2, HLA-DMA, ITPR3, CD164L2, SLMAP, ALG10B, EFNB3, EIF5, YBEY, GBF1, TXNDC5, EFR3B, HIF1AN, KCNH6, SIX5, EDC3, NRXN2, HCN1, LRRN1, JAZF1, STK40, PIRT, PRRG4, PSCA, DCST2, ZNF251, MINDY1, EMX1, TOX3, TGFBRAP1, DGAT1, NGF, IP6K3, CA3, SEC16A, SEC31B, KCNK16, TFIP11, C17orf58, ELN, SPINT4, RCN2, RECQL4, CLIC1, TMEM87B, PTK7, NEBL, PICK1, SREBF1, TSBP1, RPGRIP1L, THOP1, RELN, GMPPB, PTGER3, CCDC78, NACA, ZFR2, PDHX, GSTZ1, CNBD1, RBM5, VARS1, AMZ1, ZNF219, BRAP, MED28, ANKRD54, CPNE8, TPCN2, HLA-DQA1, TPGS1, KIF9, SETBP1, CYP1A1, PDHB, CDH2, NAP1L4, ARPC5L, PBX4, HOXD4, ZNF101, PSMB8, BLM, THRAP3, ANO10, KLC3, ATP2C2, IQSEC3, EXOC4, PTPN23, KANK1, DEFB118, PTH1R, POU5F1, TOMM40, MSH5, LAMC1, TSC22D1, KCNIP2, GNG12, IFT43, SLC9B1, CSNK2B, CD7, SAMD8, SHROOM1, CD302, RBP7, TBC1D1, ACTR5, CDKN1B, PPFIBP1, DDAH2, C12orf56, SNRK, OR5A2, MCMDC2, VCPIP1, OGA, TOM1L2, PRIM1, SLC22A2, BAG6, GID4, SPG7, RAP1GAP

Column: 42003_2024_6333_MOESM3_ESM.xlsx-Supplementary_Data_45-Supplementary_Data_45_Genes_overlapping_T2Dbmiadj_and_gastritis-duodenitis_at_Pgene_0_05_with_MHC_region_excluded
Genes (382): CPNE8, IRAG1, OR1F1, MSI2, TSC22D1, WSCD2, CDC25A, PEAR1, ABHD6, VCPIP1, AMIGO3, SLC9B1, HECW1, TMEM253, HPS5, DUSP13B, BAZ2B, CCDC78, SIM1, HMGA2, DCK, GOLGA1, ANKRD54, KCNH6, NRBP1, ZCCHC24, PDHX, GNG12, CNPY2, TOM1L2, RELN, SLMAP, SPINK8, MCMDC2, EXOSC7, NME6, SUGP1, GALR3, CD302, MALSU1, MLF1, IL2RA, OSR2, MST1R, EIF5, KLC3, SNRK, CDH12, NEUROG1, HEY2, MACIR, ADGRL2, CACNA1C, GMPPB, INTS2, ZNF589, SHROOM1, NNT, MNMIP1, RCN2, MIX23, MON1A, KANK1, MINDY1, MEIOSIN, TCF12, ANTKMT, SLC16A8, ARHGAP26, HEATR4, PRRG4, KIFC2, SPTBN5, CERS5, MYBL1, SGK3, ZNF799, IFT43, NIPSNAP3A, DMWD, SEC16A, PTGER3, HOXD4, KCNK16, KIF9, DEFB118, ZNF101, CEBPB, TSSC4, GIP, PRKAB2, NOP58, PXK, FBXO46, GBA2, GOT1, SEC31B, FGFR1OP2, AMZ1, EMSY, CAMP, OR5A2, CYP1A1, BRAP, ZFR2, MAPKAP1, POLR3K, SFPQ, DCST1, TRIM50, TSLIG2, MRPL12, HOXC4, NAV3, NBEAL2, PTPN23, CAMKK2, TFIP11, APOE, LRRN1, ADNP, BMPR1B, SNRPD3, PHLPP2, GPRC6A, RPGRIP1L, BCL11A, GATAD2A, EFNB3, CISD2, KCNIP2, GPSM1, PLOD1, MAN1A1, NRXN2, CRIP3, SAA1, RBP7, PXN, THOP1, ROMO1, EXOC4, BACE2, THG1L, RECQL4, SIX5, ERO1B, BMAL1, FBRSL1, TMEM52B, CD3G, ALDH2, TMEM106B, ZNF236, TTLL7, ZNF251, ZNF280D, FTO, FOXN3, MAU2, SLC9B2, SETBP1, C12orf56, MIA2, MAP3K3, NGB, RUFY3, MED28, NF2, ELN, PTK7, SLC22A2, MOB1B, DGAT1, MBNL1, ABHD16B, CIMIP7, ASAH2B, PTGES3, UBXN4, TXNDC15, ARID5B, UROD, RSPH6A, SDK1, CIAO1, SLC6A7, OR52A1, NEBL, CD164L2, R3HDM4, CNBD1, ASCL2, ZDHHC3, EIF2B4, RRP36, NGF, UPB1, NACA, SNX33, SLC37A2, TPCN2, KLC4, CXADR, BLM, MARCHF7, THRAP3, SYT10, FKBP6, RAP1GAP, ARMH3, WASF2, GPD2, TXNDC5, ZNF521, PBX4, WNT8B, ACTR5, CUL7, MARK4, ZNRF3, UBE2O, SETD2, CDH2, ACVR2A, SMTNL2, AKAP9, WEE1, DMPK, APIP, EDC3, PPFIBP1, CTNNA3, SUMF1, DMXL2, DTWD1, DCST2, IDUA, SCAP, RHBDF1, S100A11, LAMC1, OR4C3, CNOT6, MAML3, SLC3A1, GSTZ1, CRB3, ELP6, IQSEC3, LINGO1, RBM6, RNF34, GNAS, TOX3, TOMM40, SUMO1, SOCS6, ANO10, POMT2, NECTIN2, TAGLN, SRSF7, LSM11, CDKN1B, CSPP1, DRC3, MAPK6, ZNF517, FOXA3, CD63, EEIG2, MCC, C17orf58, CDKN2C, TBC1D1, ATPAF2, UBL7, CA3, PEX6, SLC4A10, TCF4, STK40, LPAR2, NDUFB8, HOXD1, WDR12, SRP54, HOXC6, TPGS1, FBRS, TMED8, SEMA3F, SGIP1, RNF144B, SFMBT1, SORBS1, EMX1, GBF1, SLC60A2, CLTC, ALG10B, ARTN, NPC1L1, FBP2, HSD17B6, PICK1, QPCTL, SPINT4, OGA, RBM5, ZSWIM3, BPNT1, LAMB1, ADSS1, HCN1, ARPC5L, HOXA5, NAPA, SOX7, PRDM14, JAZF1, PSCA, ANO1, CDKN2B, SAMD8, PDHB, GID4, GREB1L, TIMP4, RUFY4, LMO3, PINX1, CTIF, SPG7, LPA, VPS11, ZNF20, POMC, COPS5, CARMIL3, TSPAN3, RALA, CTSA, TGFBRAP1, TRPS1, HCN4, ZDHHC11, PIRT, SLC39A10, SLC22A3, CD7, MTMR2, FAM227B, PTH1R, MOXD1, UBE2D3, HIF1AN, ZNF219, TUBB6, YBEY, MRPL2, CA1, ATP2C2, SREBF1, EFR3B, ACAD10, DCAF7, EMB, IARS2, TMEM87B, PRIM1, GATA4, GIPR, EML2, CLEC3B, TM6SF2, RBMS1, NAP1L4, ABCC5, MN1, PHLDA2

Column: 42003_2024_6333_MOESM3_ESM.xlsx-Supplementary_Data_46-Supplementary_Data_46_Genes_overlapping_T2Dbmiadj_and_peptic_ulcer_disease_at_Pgene_0_05
Genes (337): INPP5E, CCDC78, DHX30, POLR2A, BHMT, JMJD7, STARD6, RGS14, LTA, ABHD11, ZNF347, YWHAZ, HERC3, TBL2, HENMT1, ZNF655, H3-4, GATA4, MGST1, C1orf115, MGAT1, CYP51A1, BUD31, EP400, EFNA1, SYT11, NIPSNAP3B, MLXIPL, HOXB3, NIPSNAP3A, CINP, CDSN, SMARCC1, ST3GAL3, POC5, ERI3, TMED8, ADGRB2, POLN, NEUROD2, SLC39A7, SCAP, RBP7, LRIG3, ANKRD36, RABAC1, ICAM1, RAP1GAP, ARID3B, ZDHHC11B, CALCOCO2, NMNAT1, SEMA3F, CALML4, CDK12, TMEM258, CEP72, CFHR4, UPF1, NDST3, HECW1, ARL6IP4, LY6G6F, BCAP29, ZKSCAN5, VARS1, ADCY9, R3HDML, TCF12, ZMYM4, CCR6, ANKRD9, PPP1R1B, TSPAN33, WFS1, HNF4A, FADS1, FAM234B, VAT1, THADA, UBE2E1, PLEKHJ1, IRF2BP1, HLA-C, ITPKC, GPANK1, CEND1, GCNT2, ITGA2B, C22orf39, COX16, GHRH, VIPAS39, VARS2, MXD3, MSGN1, CREB5, SLC22A3, NACA, DNAH8, RAB29, CPNE8, FBXL20, HOXB5, FGF6, HCN1, MAGI2, MUCL3, OGFOD1, CFH, PTPN13, ACTMAP, LIG3, XKR6, H1-6, ARID4A, HOXC5, RP1L1, EEIG2, PTRH2, SFTA2, ZNF789, EMSY, CD68, LST1, GSTZ1, PSORS1C2, PYCR2, BIRC3, ATP6V1G2, ATP5MC1, FAHD2B, TTC39C, SNX10, MED27, MSRB2, KCNK5, PTGES3L-AARSD1, HIRA, PSMB9, OLR1, FKBPL, HERC5, ABHD16A, LPA, CLDN3, RFFL, FBN1, MAP4, MPDU1, AARSD1, NOXRED1, BMP2, DNMT3A, ISM2, ACP2, TXNDC15, BEND7, GPD2, SOX15, GATD1, PAPPA, N4BP2L1, FEN1, VSIG10, CHMP4B, PCMTD2, FAM178B, BCL7A, OR13D1, WDR41, EGR3, PNPLA2, POPDC2, ANKRD28, WDR64, FZD9, CPEB4, RND2, HOXB6, UBAP1, DMPK, CEP57, ICAM5, ANTKMT, SLC8A1, PGAM1, APOF, KIF18B, LRRD1, DHX40, TYRO3, OGDH, OBP2B, ZC3H11D, ADARB2, BCL7B, DEFB136, BAZ1B, HOXC6, TENT2, DUS4L, HTR1B, SUMF1, FAM20B, PTCD1, LMAN2L, GGT1, GNAS, SAG, RDH14, UBE4B, TRIM46, EIF4A1, CEP43, HAUS3, ACTR10, ZBTB7B, AKAP9, OPRL1, PSMA2, KCTD18, MTX1, SLC34A1, NPBWR2, OR4C12, ERI1, ANKDD1B, HEXIM1, RELN, HSPA1L, GPR22, CPNE6, ENPP3, ONECUT1, CAGE1, NAGLU, BRCA1, TMEM14C, TMEM168, DMWD, TMCO6, KIF1B, HOMER1, ZBTB38, DOCK4, LRMDA, BRD9, CLDN18, PARP8, TPPP, SGO1, AHSA1, TAP1, H1-3, COG5, HLA-DQA1, SMURF1, NUCKS1, MED1, CCDC63, KRTCAP2, TRIP13, SLC22A2, DIP2B, PHETA1, NCDN, PLEKHM3, ZNF239, ST6GALNAC5, HSD17B6, PROSER3, VWF, SCUBE1, CDKN2B, PENK, UBE2D3, JUN, LGR4, FADS2, DDR1, PKIG, LAMC1, STX16, ECI2, SNRPD3, ZNF517, CDC14B, ADNP, KIF6, MSH5, BCL9, ITGA1, MNX1, ATP5MF-PTCD1, BBS2, CISD2, KIAA0319L, RPGRIP1L, TFAP2E, SOAT1, RAP1GAP2, GTF2H4, VPS37D, MYRF, HOXC4, CCDC154, IL2RA, PM20D1, MAEA, SF3B2, OSER1, SEC23A, HORMAD2, GIPR, UBE3C, GPAM, IFRD2, DNAJC30, CLEC18A, TOX3, CCDC34, PSORS1C1, PARD3B, TALDO1, RGS19, PSMB2, DIRAS1, MYPOP, BUD23, TNIK, MORN3, CDKAL1, LY6G6F-LY6G6D, PCBD2, ZDHHC11, MSRA

Column: 42003_2024_6333_MOESM3_ESM.xlsx-Supplementary_Data_47-Supplementary_Data_47_Genes_overlapping_T2Dbmiadj_and_peptic_ulcer_disease_at_Pgene_0_05_with_MHC_region_excluded
Genes (311): PHETA1, ENPP3, SLC8A1, TRIM46, SEC23A, CCDC78, PNPLA2, RBP7, BMP2, SNRPD3, MED1, VAT1, NCDN, STARD6, HOXC5, NIPSNAP3B, CFHR4, MSGN1, PGAM1, CDKN2B, SUMF1, FAM178B, POLN, CD68, DNMT3A, WDR64, HORMAD2, ACP2, HTR1B, GGT1, DIRAS1, TYRO3, TFAP2E, UBAP1, SAG, HOMER1, ITPKC, SLC22A2, VIPAS39, PM20D1, INPP5E, MLXIPL, CPEB4, PTGES3L-AARSD1, CDKAL1, ST6GALNAC5, ABHD11, PARP8, PKIG, CEP43, PSMA2, DEFB136, ZBTB7B, NACA, CLEC18A, OGDH, PLEKHM3, SLC22A3, FAM20B, HERC3, HCN1, PROSER3, TCF12, CREB5, RAB29, WDR41, LPA, OSER1, TMCO6, MAEA, ATP5MF-PTCD1, GPD2, BRD9, ZNF517, SCAP, RGS14, TENT2, UBE3C, N4BP2L1, RAP1GAP, ERI3, ZDHHC11, CCDC34, DIP2B, ADARB2, DNAJC30, MSRA, SNX10, RELN, UBE4B, MSRB2, BUD31, ANKRD9, ZNF347, FZD9, YWHAZ, MPDU1, PENK, UPF1, CLDN18, BCL7B, C22orf39, GPAM, LIG3, LRMDA, GATA4, ARID3B, NOXRED1, PYCR2, BBS2, ST3GAL3, DNAH8, GHRH, LRIG3, TRIP13, TNIK, PCMTD2, RPGRIP1L, ADCY9, FADS2, ICAM1, RP1L1, RGS19, FBN1, CPNE6, LRRD1, ARL6IP4, GPR22, OR13D1, BRCA1, HECW1, TMEM168, JUN, ARID4A, HOXB3, ZNF239, LGR4, HOXC4, ZNF789, EIF4A1, FBXL20, BCAP29, R3HDML, VSIG10, WFS1, PTPN13, CINP, LMAN2L, GIPR, OBP2B, CALCOCO2, NMNAT1, MORN3, TOX3, OR4C12, ITGA2B, KIF1B, VPS37D, POLR2A, ADGRB2, RABAC1, ICAM5, HOXB5, KCNK5, AHSA1, RND2, IRF2BP1, HSD17B6, TBL2, TTC39C, ZNF655, ANKDD1B, TPPP, ISM2, AKAP9, PCBD2, COX16, OLR1, PSMB2, CCDC63, SEMA3F, HAUS3, ADNP, HOXB6, EEIG2, CEP72, KIF18B, UBE2E1, TSPAN33, GCNT2, RFFL, KCTD18, TMEM14C, BIRC3, DUS4L, CDC14B, CYP51A1, MYPOP, GATD1, TALDO1, MGAT1, PTCD1, CAGE1, APOF, XKR6, MXD3, NEUROD2, KIF6, HNF4A, NAGLU, RAP1GAP2, ATP5MC1, FADS1, ANKRD28, NUCKS1, EP400, THADA, SMARCC1, NPBWR2, FAM234B, GSTZ1, H3-4, ERI1, KIAA0319L, CCR6, ANKRD36, KRTCAP2, SYT11, SOAT1, HENMT1, BAZ1B, CCDC154, ONECUT1, ZMYM4, DMWD, EGR3, PTRH2, AARSD1, MNX1, ACTMAP, CISD2, EFNA1, BCL7A, MAP4, EMSY, IFRD2, FGF6, ECI2, DHX30, CHMP4B, IL2RA, CDK12, BEND7, TMEM258, SOX15, OPRL1, BUD23, DHX40, PLEKHJ1, FAHD2B, TXNDC15, SLC34A1, OGFOD1, PAPPA, STX16, CFH, RDH14, BHMT, ITGA1, BCL9, CPNE8, CEND1, LAMC1, SGO1, CALML4, GNAS, FEN1, MGST1, ZDHHC11B, TMED8, NIPSNAP3A, MYRF, POC5, ANTKMT, ZKSCAN5, SMURF1, DOCK4, UBE2D3, SCUBE1, CLDN3, HERC5, MAGI2, ACTR10, CEP57, C1orf115, MTX1, ZC3H11D, VWF, SF3B2, HIRA, HOXC6, POPDC2, DMPK, JMJD7, ZBTB38, HEXIM1, PARD3B, MED27, PPP1R1B, NDST3, COG5
